Gene lists read by software from the paper's tables and supplementary files (Rummagene). Names were converted to human gene symbols, whatever the organism studied; row order is not kept.

Genes (2240): RFNG, TBX1, XDH, ZEB2, GRM8, ALAS1, IL4, SCP2, UNC5B, RPS4X, PQBP1, PLA2G6, NDRG4, HLA-DRB5, ITGA8, TOP2B, RAC3, RBBP8, ST6GAL1, CHMP4B, MMP9, MALL, CLDN10, SMO, CAPN10, LY6D, MIF, SACM1L, CAV1, GAPT, GNA15, NFATC1, INHBA, GJA1, DNAAF19, GAMT, ATP5PB, CHAF1B, ENO1, FNTA, LHX2, RXRG, FN1, IFIT2, MRPL47, GPIHBP1, TTF2, APOA1, PI4K2A, MAP3K20, SLC38A10, PDHB, MCF2L2, NPFFR1, PHACTR3, GCNT3, MSH6, OPRK1, RBM22, BBS9, TRIM32, CLCN3, AKR1C2, JMJD6, NLGN1, CSF1R, WNT4, GEN1, CD74, HSD17B2, POLR2A, CPAP, KAT8, CDC5L, LEF1, IMP4, GFM1, TLR9, PRDX5, ESR2, SLC8A1, FBXL2, ACLY, TRIM23, MTF2, PHETA1, TMEM198, PRDX3, CALML3, RHOB, NDUFA8, TRPA1, RAB11A, PPT1, GTF2H2, CACNA2D4, OCA2, STXBP1, SYT17, ABCA13, CHST7, ERO1A, ATOH8, CSF2RA, ADORA2A, HES1, SMARCD2, DGAT2, WNT16, FUT4, LIPF, IRAK3, SLC15A3, CX3CL1, APEX1, TBC1D20, SORBS2, CYBRD1, ACOT11, FBXO25, MAP1B, SFTPB, ADAP1, SNW1, PRELP, SREBF1, POLR3B, SLC6A5, SLPI, PDE6C, SEC24C, ANXA2, ZSWIM2, GSTM2, A2M, DNAH12, SDC3, POFUT2, FASTKD2, HK1, RPL28, NSUN3, RELB, IKBKB, DBF4, NEK1, GREM1, GLI2, PRKCB, FBXO6, ALDOA, RAC2, CCL25, POU4F1, USP43, NLRC4, WNT8A, CHRNA1, PSMC4, CPT1B, MYLK2, ATP6V1E2, ITGB8, NFYA, PGLYRP2, EIF2S2, KLKB1, GIPR, H2AC18, NR4A1, DDX39A, PSEN1, CCT6A, GALNT9, TAPBP, DNAAF11, F2RL1, HTR2A, GABRB1, CEMIP, DCXR, ADGRE2, SUMO1, SOX17, MAOB, FADD, SLC4A2, SERPINE1, SMAD2, GGH, FCGR2A, A4GNT, RPE, HK2, EPGN, NUP155, HNRNPA3, CCL3, CATSPER4, RUVBL1, RELA, EHD1, GMNC, SEC13, C2CD4D, AGPAT2, ACAT1, HDAC3, BEND3, NPBWR2, CTHRC1, TRMT13, CCNT1, CNTFR, HSF2, C6, GSN, F12, MYF6, MT1A, SYT13, SRF, CPNE1, ENY2, CRACR2B, ADRA2A, KCTD2, PHYHIP, ATM, UBR4, RPL10, GTF2H1, CACNA1A, CHMP4A, AMELX, BUB1B, NR1H3, CCNB1, TRPM8, RBP1, PPFIA3, POLR2C, RANBP17, COX8C, FBXO11, HLA-DQB2, DOLK, ARSD, GAD1, EXT2, ZNF304, WWC3, FGFR2, IRF7, CAPZA2, FBXO5, SMDT1, HSPH1, C1QL4, HRH3, PIGK, JAG2, UGT1A5, TRPV1, KCNJ3, NME1, RXFP2, FZD10, CCL24, MSL3, CTSZ, PROX1, KIF18B, ADCYAP1, CD59, ACTN1, YAP1, GH1, CD6, PDE6G, TAS2R13, WDR36, CASP6, ZNF430, DMBX1, DRD3, NDUFA2, SASH3, ICE1, ZNF219, MAP2K7, MRPL44, MALT1, PPP1R9A, XIAP, PABPC1, TMF1, KRTAP9-2, FHIP1B, SPARC, IFITM3, CPB2, CHAD, VLDLR, KIF19, TAB3, PAX6, NTHL1, LAMB3, IFNA16, DBNL, ROBO2, INSR, RBM14, TIMM8B, ELOVL6, SERPINA1, SRGN, ACVR1, ESRRA, GPR4, SCARB1, SLITRK4, UQCRHL, DRD4, HSPA1B, MGST3, ABL2, SCN5A, SRI, MAK16, HACD1, CTSW, PAX8, ARHGEF15, PPARG, POLL, SULT1A4, TIA1, KISS1R, FGF12, RAB5B, ANK3, JUP, NRK, SLAMF1, PRRX1, DUSP29, TNFRSF1B, KL, CYBA, BRD7, UBL4B, PYGO1, CPEB1, EGFR, IRAG2, SP3, WASHC1, PLCG2, GLI3, CX3CR1, CCL5, PSMD13, POTEF, P2RX3, TGFB1, HNRNPK, MME, RHOH, PPIF, MAP3K5, RPL29, RPS19, GRID2, SMC3, PLXND1, ENPP3, RPL18A, POU3F2, SPPL2A, LRP4, H2AC8, MIS18A, COPB1, CD86, DLAT, PPAT, NDUFS5, CALB1, CALCA, CNOT11, UQCRQ, MAPT, CNR1, CCM2L, PRKAR1B, LOXHD1, LUC7L3, HSPA8, MAVS, SOX11, HEATR1, CTCF, PPL, NR2F2, NAAA, ALG2, ARHGEF4, SLIT2, AKT1, RPLP2, MAN1C1, PPP2CA, DUSP26, IQGAP1, PIK3R1, PCF11, CANX, SP100, GUCA2B, NR1I3, WFIKKN2, INPP5J, ADRB1, CORO1A, EIF4A3, DUSP3, UBE2C, NR4A3, NDUFB10, APOBEC1, IFI30, CALM3, SPINK2, SMG6, LURAP1, PCGF2, SPNS1, PPP1R13B, S100A4, CCT3, ATP4A, DIS3, PTGS1, TRIM28, PEX19, CCL19, UBIAD1, WAC, CST2, CDK1, STRN, NME6, IFT172, EPOR, SOX9, FLT3, NKX3-2, ALOX5AP, PRKCE, STAT3, RFC3, FPR2, CACNG2, PARK7, SPINK4, H2BC21, SPX, ITGB1BP1, XPO1, OLFM1, UGT1A9, HLA-DRB4, DISC1, PLSCR1, UPB1, MMP1, ACOT8, AQP8, RAP1GAP, PSMB11, CLEC4M, ZAP70, PSMB7, DNAJC7, KMT2E, OTOG, PLAAT3, ENKUR, FNIP1, CRK, PBX3, SORCS3, PPP1R2, SLC35D2, EVC, HSBP1, KCNIP1, PID1, C1QBP, YBX1, AP1M2, STX11, MTM1, MICAL3, TP53BP2, MXD1, PACRG, YWHAE, MYH10, SLC36A3, MIXL1, MAGI3, STK39, BMP4, SAP18, POU5F1, PMP22, CRB1, DGKA, SLC6A17, CYP4F2, TNFRSF19, CRYBA2, TRIM21, NDUFB1, TFAP2B, PHKB, NUP62, SMPD4, POU2F2, NRTN, ORC2, EGR1, SLC12A6, CLNK, NKX6-1, PLA2G5, IQCF1, SLC38A1, TNK2, SALL1, IL12B, HAX1, PEDS1-UBE2V1, ROR2, DUSP4, POLR2B, ELP4, PDE3A, ATP2B4, MAPK3, CDK4, CYP26B1, GRK6, SERPING1, EIF4EBP1, GFRA3, BMPR2, ARV1, ITGA4, ECM2, CCT7, UBTF, CDC27, TRAF3, MLST8, RPL39L, APH1B, CYP11B2, ROBO1, IL23R, ABO, PRKAB1, PVR, MAP3K10, FKBP14, RGS2, COL9A2, BCL6, CCL21, FBLIM1, SH3BP5L, LSM10, CCSAP, GSTZ1, NOTCH2, USP44, SMPD1, CLIP1, CEP85, CLK3, CIB1, GLIPR2, CD40, RORA, SHC3, RGS21, CHST3, GRB14, LIX1L, CEP57, GPD1L, PSD, STARD10, ITGA3, RNF8, FUOM, SLC6A2, NLK, GSK3A, ARHGAP6, ASPH, EIF2S1, MID1, CDK7, S100A10, ERG, WWTR1, KIT, YKT6, GOT2, EIF2B3, LHCGR, PLCE1, SLC5A5, ID2, ARID4A, COX20, NTF3, WDR55, PSMB8, GDI1, CDHR1, ERC2, HMGA2, NUP54, SP1, TNC, DLG4, PRKCZ, PRKACG, KCNT1, IL1B, SALL4, SYT7, SHANK3, MTA2, PSMA3, IHH, PHKG2, PAX4, TENM1, QRSL1, KLRF2, EDA2R, PADI4, RRAS, TFG, GAPDHS, ARAP1, BIRC2, FBXL22, UNC13D, POLR2I, SLC10A6, ATP6V0E1, GAREM1, BRAF, HGF, EDN1, STRA6, RIT2, CYP27A1, TH, CCL11, FGF17, APOB, AKAP7, KIF2A, CDC42EP2, CPLX2, PSMC2, PSMC5, NHLRC1, PIK3R6, ALS2, CD300A, RIC1, ADAM17, PTAFR, GOSR2, BANK1, F3, DKK1, SATB2, WAS, PLEKHH2, TLX2, ASCL1, SIX2, SLC38A2, S100A13, HSPD1, SLC6A1, GAB2, ANG, PF4, WNT1, H4C5, LAMC3, PIK3CG, HYAL2, HAMP, ARIH2, TNFAIP3, MIEF2, MYO10, GSS, SNAI1, SNAI2, MST1R, FUZ, ZC3H3, DOK5, ADCY7, CALM1, DNAJB9, UNC13A, PFN2, PLCZ1, ARHGEF10, SPDL1, BIRC5, REL, ELK1, ATP6V0C, HTRA4, CSNK1D, CD46, WIPI1, PKLR, SLC2A6, SRCIN1, NSD2, ACTR6, ITGB1, TGFBR1, NDUFB6, SUN5, LYZL6, C1QA, TAF6, MDK, JAK2, ATP6V0A1, NFKBIA, STN1, MTIF2, PGLYRP4, FBXW7, GMFB, PSMD9, PTPN14, CNOT9, SEMA6D, PAXIP1, AICDA, DDX5, SLC25A4, GAA, SLC6A19, LPAR3, OR9A2, GAD2, SSTR1, DCLK1, FGF4, ZG16, MYO7A, LAMA1, FUNDC2, KIF23, CAP1, FGFR1, S1PR2, AP3B2, ATP10A, APOA4, ARHGEF11, GALR1, HESX1, IKZF1, SPPL2C, ZCCHC17, LAMA3, AP4M1, ZNF830, MAP4, PLA2G1B, ADSS2, DYRK4, NOMO2, SFTPD, CDK6, SLC5A1, DCP2, CD4, DNAJB2, CREBRF, ARL13B, SLC6A6, MAP2K1, FOXF2, FAP, DARS1, THOC5, NT5M, RHOJ, SPATA7, ID1, TPM1, GPAT2, CHGA, SMC2, IFIT1, H4C9, PSMD1, PFKFB2, FLRT3, CDC50B, NSD1, PSMD2, INHA, PSMA8, NOS2, LRRC72, GTF2F1, MRM1, USP15, MAP3K2, ARG1, REV1, SLIT1, HSD17B7, TBX2, RAB29, CYP2A6, PPP3CB, ME2, TCF3, FA2H, TPI1, RUFY3, SZT2, ASPN, NUP205, LCP2, SLC6A11, SRR, SLC4A10, ATRAID, CHST4, PSMD5, IFI16, WNT6, CS, EXOSC1, EZR, CACNA2D1, UBE2N, PRM3, NDUFA7, SPG7, IGFBP2, USP19, RAD51D, TADA3, PRPS1L1, OXA1L, COX5A, MAGEA2B, TERT, SOS1, PNKP, HOXB13, RAB11FIP5, TRADD, NUP160, LRRK2, ARL3, SNRNP35, MINK1, NEDD4L, BDH1, LONP2, CDH2, RPA2, SHC1, GSTM3, SIN3B, ATP1A2, CARD19, SLC51B, PAGE1, HMGB2, BCL2A1, FRS2, AP2A1, DNAJC17, CENPE, CALCRL, CATSPER3, FAT2, KLF2, MEN1, CCNQ, ACSBG1, OAS1, HEG1, STAP1, KCNK4, PHACTR4, ANXA1, PRELID1, UST, SMARCD3, IFIT3, NKX6-2, MTSS1, TTK, TWF2, VAMP8, SRC, SAMTOR, GRIN2A, RAD51AP1, ARAF, AGL, MYO9B, PRKCQ, WNT2B, IL17F, CDH15, POM121, COL14A1, EPHB4, WNT5A, MECP2, UVRAG, BTRC, CDYL, UBOX5, PNKD, SLC39A10, AK4, GUSB, ARPC1A, NUP107, ANXA5, FGFBP3, ZBTB7C, ESR1, POP7, GOLPH3, JAG1, PLEKHG5, PTPRN2, NF1, VCL, TRAPPC4, SCGB1A1, SMG5, CHEK2, GABRB3, SLC27A1, MED12, RAB14, NEU3, SSNA1, VPS37C, PLD2, DMRT1, NUP93, SLF1, KLF5, ATP6V1C1, PPARGC1A, CNTNAP2, UGCG, MYADM, ULBP2, BPNT2, PTGDS, ALAS2, NPR1, LTF, COPZ2, KCNAB3, PSME2, DNAJC5, ZEB1, PDGFA, RPL22L1, MTA3, CALR, VEGFC, PSMF1, STAT6, HIF1A, KNL1, SLC12A5, GUCA1B, HGSNAT, NID2, CD27, PSMB3, IL11, CA6, ARRDC4, HNRNPM, FOXH1, SEC24B, SEC24A, IL12A, SYP, KCNK13, HAUS6, EPHA5, CHMP2A, MLXIP, NUP214, GABRA2, CASP10, STAG2, TAF13, CAP2, FZR1, FOXD1, TSPAN32, FASLG, JUN, SLC45A2, RPS6KA1, MMRN1, RPS27, BIN1, PPP3CA, CTNNB1, INS, VPS11, ADCY3, PDZK1, C8A, TGFBR3, CHRNG, CLASP1, CBL, ANO4, NGF, H2BC12, NLE1, ATP9A, MTCL2, RPL18, STK4, TSC2, OASL, ONECUT1, ABT1, EQTN, PDE4D, DSN1, ULK1, DCSTAMP, AFF2, SMC1A, HCN1, CMA1, HMGCS2, TRMT61A, ZFYVE1, CABP1, DHX58, NPY1R, NCOR1, SS18L1, SMYD1, PSMD12, DNAAF2, VMA22, TLR1, KMT2C, ZHX3, SLC32A1, KAT2A, DCUN1D3, LSM14A, SLX1B, RRP7A, INPP5D, NOD1, COBL, NKX2-1, CD9, ATP6V1H, NCK2, GRM5, FGF8, IFNB1, ATP7A, RAP2B, SMN2, GHRH, TKTL1, NR2C1, ASPDH, RXFP1, TNF, GAP43, MAEL, SNX6, CYBB, CXCR3, APOC1, ST8SIA2, POLB, NFATC3, PSMB5, B2M, CDHR5, CD3D, OAS3, ISL1, FGF22, CANT1, MYO1C, RPS4Y2, CHEK1, SLC4A3, TNFSF11, TLK2, MED1, MYL2, KMT2A, COX8A, NEDD1, LEPROT, SLC38A5, DRD2, H4C4, PIK3R2, SCAP, MAP4K3, ALDH9A1, RELN, CPVL, AKAP8, MBNL3, HDAC7, PRKDC, PPHLN1, MBTPS2, HIPK2, PTHLH, SPAG9, CDC20, CHRNA3, GRK3, FGFR3, KDM2B, H3C2, TSPAN6, SLC7A5, KEAP1, TPRA1, CNOT1, SCN10A, LEMD2, UGT1A8, ITPR3, RAB27B, TGFB3, CIAPIN1, DNMT1, FGA, WASL, LGR4, SELPLG, SOD2, PDGFB, MNS1, PDGFD, SCN3B, PAK2, WIPF1, GIP, EGFL6, EDN3, OR5B17, DPEP1, HPGD, AK9, FOXO4, CD3G, PAK5, RIMS2, UBE2M, SMYD3, SYNPO, ACSL3, SLFN14, CDK5RAP3, KDM1A, FOXO1, SPTAN1, ST3GAL1, NAGLU, CCL15, EDNRA, AVPR1A, STX7, CRHR2, IGFBP3, DNAH2, SUPT6H, GBA3, TRAT1, TRIM5, MMP7, PLXNB2, PSMD4, NLRC5, COX6B1, ALDOB, TP53BP1, C20orf173, GPNMB, GABRA6, PICK1, NFX1, RGCC, BCAT1, IFNE, MAP3K7, ATP5MGL, SMOC1, RBX1, NSUN4, CACNB3, MPP3, SEMA3B, NOTCH1, C8orf44-SGK3, SLC25A17, PLCG1, JPH2, GDF5, DOCK2, CCK, ATP8A2, RAD51, MSH3, CYP1B1, ABCG1, FBP1, NEU2, ACOT13, RPS20, RIPK2, EIF2AK2, ACTN3, NCOA6, MPC1, SMAD3, GALNT3, CHRM1, COL8A1, NFKB1, MT-ND6, IRAK1, ALOXE3, IL1R1, H3C15, OR52L1, ITGA1, SMARCB1, SFRP1, SLC22A5, EEF1A2, HORMAD1, PACS1, FFAR3, CHERP, SPHK1, FMO5, LSM4, IARS1, RS1, SHOC2, APTX, TMEM129, POGLUT3, PSMB10, SERINC2, AOC2, CPEB3, G6PD, FOXO3, AHR, APEX2, IL2, PICALM, BCL10, NODAL, TRIB2, MSH2, GABRA5, PHB1, LTBP4, CMTM2, ECPAS, LTC4S, THEM4, NR1H2, PAN2, PSMA1, GDF2, MAPK1, LMAN1, PIK3CD, C2, ACOT4, FOXF1, SUZ12, TRPM4, SNAP47, EXO1, CCR10, GPRC5B, PSMD8, IFT57, GNRH1, KLHL34, CDCA5, BRCA2, RNASET2, BCL2, ZNF555, MAD2L2, FBXW11, FOXC1, TNFSF14, CUL7, ATF1, FKBP7, MRPS23, PIP5K1A, ANXA11, KCNH8, ERN1, NLRP12, POLR1A, TAB2, RPL19, ITGB2, SLC25A42, CASC3, SKP1, MACF1, PCNA, PRKD2, THBS1, WNT11, OR2A4, SASS6, MYC, EHD4, PTGER2, HLA-F, STIM1, PPIP5K1, CALM2, CHTF18, OSBP2, DPP4, NOLC1, CTNNA1, CXCL8, LAMTOR3, ATF4, RNF212, WFDC1, CXCL1, PRKCD, ZFP36L2, MTG2, FIP1L1, SLCO1A2, SLC2A4, RDX, PRKACA, NACA, MYB, NEFM, WWC1, RAG2, ARG2, PINK1, NFE2L2, CDO1, NANS, GATAD2A, H3C7, RGS19, ZFPM2, PTCH1, PSMB4, SMAD4, ZNF346, CHRNA2, PTGS2, IKZF3, RP1, HMGN1, ARRDC3, DLG1, PNMA2, SPRED2, RAB6A, CBX8, TMOD2, HLA-E, GNA13, FH, PPP1R3B, CCRL2, ABR, ACTN2, IMP3, VPS18, GSTO1, CLCA4, ZDHHC1, FUT9, HIP1, CAV3, KRT81, XYLT2, N4BP1, SELE, SLC22A4, TLE4, PGK2, MED28, CTTN, MMADHC, RGS14, KCNJ2, FYN, PARP11, TP63, TRIM13, PIBF1, SATB1, FOXD3, ASF1B, NCOA3, PIF1, SYCE2, PAK1, ITPKB, MADCAM1, CCR2, FXYD6, CENPN, ZGLP1, SYK, MSX2, DCP1B, ABAT, HMGCL, NCALD, GRB2, KCNH4, C2CD4B, GJC3, SGO1, ATG3, HNRNPF, SPINK13, TSNARE1, ITGA5, DNAJB6, EP300, SLC6A12, INHBB, BCO1, HERPUD1, NR2E1, SP5, RELT, CDAN1, MTHFD2, DNAJC24, TNFRSF11A, AKR1B1, PANK1, NONO, TYMS, KCNB2, ACOXL, FGF10, PPP2R3A, NUP42, CPEB2, CYP2C8, TGIF1, CEL, CUL5, H3C12, PAM16, PSIP1, LACRT, ARL6IP1, SH3KBP1, FLOT1, DCAF1, CDK2, KCNC1, TEX15, PTGER3, CDH24, PIK3CA, RPS23, SEMA3E, PCCA, MCM3, CASR, EZH2, UBQLN1, ANXA13, ATG4D, TRMT9B, PIAS4, PSMB2, PRKCA, ACSL5, H4C13, RASGRP1, TSG101, LLGL1, TOE1, SEMG1, DKC1, SIRT4, PPP1R12B, ATP1B1, NOTCH3, OLFM4, PHF6, SRSF7, CHRM5, CYLD, IFT88, CLCN1, EPHA1, SACK1D, FGF20, ASXL1, TAX1BP1, ABCG4, ITSN1, LBP, NCK1, CBY1, DNM1, COQ4, SCX, OR4D1, SLC26A6, OSR1, PYCR3, ACAD9, PLAU, ARHGEF2, ST3GAL5, DNAH1, TRAF6, ARF1, CSF1, MSX1, ENG, DNAJA3, ADGRB1, PPP1R1C, NAPG, ZP3, HNRNPC, RAI1, MED14, SYT11, VAV3, DAB2, NR4A2, PSMC1, CREB3L1, TRO, GNB2, CNGB1, MECOM, FGF6, KCNC2, CSNK2B, KAT7, SPCS2, LIN28B, SOCS1, MAP3K4, SCN1A, MTHFD1L, WWOX, PXDNL, OVCA2, KIF18A, WIPF2, CD276, BMP10, GNAI2, PRPF8, GPAM, NUP153, CA7, DEFA5, YWHAZ, TLCD1, GNG7, CXCL5, CSF2, POMC, YWHAG, PKD2L1, CHMP1A, CSE1L, STUB1, HLA-DOB, CACNA1E, OR7G1, MYOC, PDGFRB, MFAP5, PIK3C2A, GPD2, ALX1, CTSC, PLSCR3, GABRP, HLA-B, KIF13B, FGF23, FTCD, CSNK1A1L, ACSL1, AMOT, ANO10, GTF2F2, UMOD, LHX1, PRDX1, FCRL5, ERBB4, CLU, UBC, RAP2C, SEMA4D, AGO2, AXIN2, FMNL3, TOPORS, SDCCAG8, SOX2, PPM1L, RPS3, PTGER4, TRIAP1, FEZ1, AKR1D1, TP53, MAPK10, AP3S1, OR8U3, CTR9, SOX8, AURKB, EFNA5, BCL2L11, CARM1, SOD1, UBA52, FGF9, ATP6V1A, GLG1, IFNA1, CDH11, MAG, SOX4, ZNF451, CAMK2D, ITPKA, HSP90AA1, STARD13, SLC40A1, DDX1, ILDR1, SNCA, TMSB4Y, POLI, PRKAA1, ATIC, NDUFB8, HMGB1, NFATC4, NUP43, WNT7A, P3H3, THRA, MAPK12, GART, VPS36, IL6R, UTS2B, GSTP1, TYRO3, TRIB3, H2BC15, IL11RA, VAMP4, PTK2B, XPA, DPM2, NOG, KCNJ14, BPGM, PRKCG, HJV, GABRR1, DSG4, GPER1, CBR1, CHTOP, ZNF396, CACNB2, RXRA, VPS4B, UBE3C, NFIC, GCC1, TLR4, WRN, RHOD, SEC63, TKT, NRGN, RAD51B, BAK1, H2BC18, TMIE, ACTR3, LTBP3, CEP290, PTPN6, UFD1, SPRY1, ZNF280D, GNG2, SYT15, NR1H4, KRT14, SLC25A38, MRAP2, DGKG, KLC1, CFTR, PBX1, PGLYRP3, DDX47, RB1, ADAMTS9, PAX5, OBSCN, ENTPD2, GNB4, NEUROG3, SLC44A5, GPR87, CNOT6, CSNK1A1, AK1, EVL, SEMA7A, NXN, MIDN, RANBP6, GNA11, SHTN1, TRPV4, GINS1, HAP1, FLACC1, CERS1, CBX7, BRD4, TMEM115, GCDH, FZD6, SPACA3, SMARCA4, DLD, CHRNB4, ACSM1, TTLL8, RAET1E, PSMD3, PYGM, SLC35B3, AFP, H2BC13, SEC61A2, DUOX2, APOA5, SLC34A1, SIRT1, FLCN, HLA-G, SMPD3, CAPN3, TUBGCP3, GNB1, UCK1, NOS1, PIN1, MDH1, C1QTNF3, LGALS9, TULP3, GOLGA2, RGN, TCIM, LCN1, PPP2R1B, BCAP31, TTC8, TFAP2A, RHNO1, TIGAR, PSMB9, AGT, TOM1, EGR2, CYP27B1, HOXB5, TGM4, NAXD, HNRNPU, GJA5, PDP2, CAMK1D, C1QTNF6, ATP5F1A, FYB1, KIF2C, TRMT112, MARCKS, PSMA5, DHX9, ACAA1, AMER1, ACVR1B, LDLR, NOX5, ADORA1, SOX6, RAPGEF3, CRABP1, TIMM44, TNFSF4, FGF5, AQP1, COQ7, LAMB2, ADGRB2, FXYD4, TOP2A, SLC2A1, VANGL2, H2AC4, PPARA, CD2, TBL2, EDEM2, XBP1, POLR1C, SAP30L, IL1RAPL1, SLC2A9, ABCA12, IGFBP5, UQCRC1, CDX1, INSIG1, EPHB2, NOL3, SVOP, UBE2A, SLC9A1, ACE, P2RX1, CDON, DLL4, ITGB3, OGDHL, FOXN2, FSCN1, FEZF1, SLC5A7, ZFPM1, GUCA2A, IRF1, TNNI3, PRDM13, F2R, PDE2A, ARRB1, SHARPIN, NUP210, RDH14, CEACAM1, ENAM, EPB41L4B, BRMS1, FKBP1A, MYH8, C15orf62, CLDN1, CHD3, KIF11, PDE8A, TFAP4, ATP6V0A4, FIGN, BMP2, CXCL12, SLC25A36, GATC, CIT, OR13F1, MTX3, HAND1, MAPKAPK3, ADRA1A, C1QTNF2, RFTN1, ARHGEF16, FAT4, STIMATE, SLC26A11, MAPDA, SDC1, GPRASP3, DNM2, CHRM2, FOLR3, CREB3, SLC38A6, MYF5, FPGT, KLHL1, GPR65, ADCY4, GIPC1, CABIN1, WRAP53, HYAL3, DHX32, MAPKAPK2, DVL3, MAP2K6, SPTA1, APOC3, MAPKAP1, RAB17, TBX20, GALR3, SLC31A1, B4GALT4, SNRPD3, RBBP6, RAB9A, MOG, CRYAB, HS3ST3B1, PRPH, HEY1, LAMC1, GDF6, MGAM, ADRB3, MGAT2, AP1S2, GET3, ENPEP, H4C12, CACTIN, CD2AP, PLA2G4F, NME3, SLC1A2, INTU, CADM1, PDCD6, MGAT4B, HSPA5, RPUSD4, REST, AKT2, AGO1, CENPH, SCN8A, MUC19, DLL1, MPV17L2, GHSR, TBC1D10B, PAN3, SHMT2, HOOK3, SRP9, PPT2, NGFR, SLC22A6, SEC31A, TJP1, ELP1, IL12RB2, STX6, PLK2, SEMA5A, P2RX7, CCIN, HACD2, BRCA1, FXYD3, WDPCP, PLA2G4A, FZD5, RAC1, RPS6KA3, RPL27A, PNLIP, SCAMP1, HOOK1, PLA2G2F, CRY2, MAX, BIRC7, AGPAT5, NDST1, CYP1A2, PAK3, RPS27A, CYP2E1, SLC1A1, GRIN3A, SLC35B4, SLC44A3, RAD18, HEY2, POLR2H, RNFT2, ASPM, BAG4, ACR, GNA14, PSMC6, OTUD3, IL6, AHSA1, IFNA10, SMPDL3B, GALNT18, ADO, SETMAR, MDFI, TNFAIP8, ILK, SULF1, THY1, CHST13, APOBEC3D, EFNB1, SPRR1B, RYR1, CXCR5, BUD23, TBC1D17, CYP2S1, SLC8B1, PNLIPRP2, KCNB1, PSMD7, CADPS2, DNMT3B, ABCB6, HBB, CASQ2, CYP26A1, TSC1, BMP8A, EPHB1, PKMYT1, DSEL, C5, WDTC1, ABCC3, LRP6, SLC5A6, PIK3CB, GABRE, GAS6, CCKBR, RLN3, MED25, LIF, TTN, ITGAV, PENK, IRX3, TOR2A, NR0B1, FSHB, NRP1, SPINK5, ATF6, GATM, GUCA1C, MT3, HPSE, NMB, ABL1, CDC37, PSMD6, EIF4G1, NRG1, GATA3, GAPDH, FANCM, BECN1, DAZAP1, FAU, PSMC3, KCNE1, WNT3, GNB5, ANAPC4, ALOX5, GCNT1, GOLGA7, HINT1, RBM4, NDUFS4, PRDM1, RAB3GAP1, GPR149, BAX, PPARD, ALDH1A3, GALNT8, ELL3, BCL9L, FOXN1, CREBBP, CHMP7, TUBGCP6, KCNIP4, NR1D2, SCG2, TRPC6, MAPK14, PLN, EIF5A, MCCC1, MNDA, AIFM1, HNF4A, AGRN, LYN, CCDC47, DMRTA2, CHRNA9, TNFRSF14, CYB561A3, UGT1A3, GPR37, FGF18, SLC20A2, KITLG, PPIH, RARG, RPP14, DERA, NLGN2, ARAP2, RAP1A, GDF15, PPP2R2A, COL1A1, LRP5, PPP2R5C, CACNG4, RASGRF1, TAMALIN, NPTX2, FOXC2, RAB31, AKR1C3, ATG7, SYTL1, PHOX2B, PHGDH, OAS2, STOML2, MTAP, ITPR2, ACOD1, ZAN, CITED2, TNR, EXOSC3, SPINK7
Column: pone.0200003.s006.txt--ALDH3B1

Paper: PMC6049916 (part 9 of 145)
